Paper: PMC9297641 (part 73 of 92)
Source: Rummagene, which extracts columns of genes from supplementary tables. Genes are given as human symbols even where the study used another organism, and not in the table's order.

Column: 12920_2022_1306_MOESM3_ESM.xlsx-GO_gene_sets_used_in_the_GSEA-Unnamed_229
Caption: Additional file 3. GO and KEGG gene sets used in the GSEA
Genes (488): CAMK2G, ETV6, GADD45B, PLRG1, RHOA, PLEK, SSB, MEGF8, RELA, ANXA8L1, RPA3, TRPC1, XRN1, CUL5, C1QBP, NEDD4, WDR35, SHANK3, GAL, TALDO1, ZBTB20, MAP2K5, MAD2L2, UBE2E1, TLR9, P2RY12, PSMC6, SLC35A2, GNL3L, PSMC1, CRX, MTRF1L, PSEN1, TAP1, MBTPS2, PREX1, DLG3, SOCS3, PHYH, PTGER4, PML, RPS3, TFAP2A, CLEC3B, TRPC7, PGAM2, WDR70, ARMCX3, RAD21, SPAST, PODXL, EXTL3, NEB, ISCA1, HAVCR2, AHI1, SNRPD1, PLAU, VIP, OR51Q1, GALT, HINT2, FGFR3, GABRA2, NSUN3, SKAP1, RASA2, SLC9D1, TRIO, PEX3, ACTL6A, PSMD9, STYX, LCMT2, RPS26, ARG1, SART1, ST3GAL4, DHX38, SPAG9, PAK6, FBXO31, LMX1B, TGFB1, FLNB, ZNF175, SS18L2, MST1, NUDT16L1, PPARD, TRPV4, PRKAA1, SMARCA2, UFM1, NDUFS4, IER3IP1, SEMA3B, RAE1, DPF2, UPK2, NBL1, TEAD4, CXCL5, MAP2, HEPACAM, RDH14, P2RX5, TRAF7, SLC6A2, GHRL, EI24, COLQ, PIK3CA, PCK2, STAT5A, PPP2R5D, HSP90B1, FLII, TRPC4, CIDEC, PHB1, ITLN1, PTPN11, POLR2A, SYK, CFL2, MKKS, SLC2A4, ABHD8, TNNI3K, CD163, CAPG, C4BPA, H6PD, VPS53, GNPAT, CAV3, TLN1, SMCHD1, CUL4B, TLE2, TBCD, RIPK1, C9orf72, TK2, RGS2, STUB1, TGFBR3, TSPO, CPT2, ATP1B2, KRTAP5-7, RPS6KB2, MPO, CDK5R1, REEP1, PIGO, PMS1, SLC22A1, NUP133, CD81, C1QB, PRPF3, PPP3CA, HPS4, SIN3A, VAV1, TGFBR2, NTSR1, WDR1, CCDC28B, GNG2, ITSN2, ZYG11B, TRRAP, SOX18, MRPS22, HS3ST3B1, CD19, P2RX7, NPHP1, DYRK2, LRP5, PTPN12, FASTKD4, SRC, HYLS1, TYRO3, MRPS28, NCF4, SLC25A36, LSM7, DNAJB6, GPR101, WARS2, ZCWPW1, CASK, VAMP2, PTPRJ, FASLG, FBLN5, IFT140, SAMD9, PKP2, KCNAB3, MED12, RPA1, ANTXR1, COL1A1, G6PC3, GABRG2, BRPF1, EDEM3, ATP6V1E1, FADS1, NUDT15, PHGDH, TOR1A, PTPN1, TRPM2, GNRH1, TMSB4Y, ATG12, POLG, RSPRY1, DACT1, RPS19, IL33R, CCNA2, HMGA2, B3GNT4, CAMK2N1, PORCN, WNT7A, MAP2K2, ING4, TBL1XR1, TNFRSF13B, ARSA, CDK5RAP2, USP9Y, SH3GL1, KCNQ1, BBS7, MDM4, DHDDS, PGAP1, MECP2, RP2, ITGB4, ARID1B, CCR2, TLR3, COX8C, ENPP3, TMF1, CAV1, FGA, ITCH, OR51E2, SMTN, GCDH, PSMF1, GDPD3, SLC4A4, RTN4, SATB2, NDUFS8, PLXND1, ABCD4, TRAPPC4, NPR1, RPGRIP1, MATR3, PLP1, TTC7A, MAD1L1, ABCC6, TNF, APBA3, CHD7, ACVR1B, CDH1, STX1A, CRIPT, BTC, RAB8B, PRRT1, OPA1, WNT11, CD276, TTBK2, CALR, PPP2R5B, ENPP2, TNPO3, PTPRC, MAX, DMPK, GGPS1, VPS13C, CTNNBIP1, RAB11A, MVK, RIPK4, ACOX1, FOXE3, MMP14, MAPK11, DRG1, ERCC6, COX15, RAB3D, RYR1, TAF1, PSAT1, PLAC8, DBF4B, ZNHIT3, CD34, RARRES2, CACNA1B, SLC16A6, FZD9, AXIN1, IRS2, MUC6, RPL14, P2RY6, PTPN6, SP1, TAF6, PTEN, AP3B1, LRP6, BAG3, PYGM, STIM1, IKBKG, PSMD6, ATP10A, RERE, ABCA1, AFF4, SLC6A1, CD86, CCNJ, TAF5, DNAJC19, NOG, RUFY1, RPL37A, SEMA4C, PHF21A, ATP2B3, CDKN1B, NDUFS2, RAB1A, ZIC2, TGM1, MTSS1, CD59, OR56B1, USP8, ARL6IP6, MTFMT, SLC6A8, KISS1, TFDP2, MRPL39, SLC29A3, RFX5, PSMB8, MYC, KLK10, MTMR3, IFT80, SNRPB2, ADIPOQ, CROT, KCNJ16, PARK7, TNFSF14, RYK, WNT3, TRIM46, AVPR1A, ARID2, PDGFC, RPLP1, B3GALNT2, SLC19A1, MAPK1, MCTP2, NTF3, PSMC3, TXN, CRTAP, SEMA3G, HDAC4, VCAM1, BLK, ACTG1, ALMS1, JMJD1C, CEP57, GYPC, DOCK5, STX16, SNCA, SMO, C1QC, PRNP, PDE1A, NDUFA11, NEFH, CHD4, INSIG2, ARHGEF2, TPM1, CRB1, CDC25A, LYST, XRCC5, SAMSN1, TBCCD1, TRPM4, NDUFS1, SHOX2, PIK3R1, SRI, ARRDC1, NCOA1, TWIST1, MINPP1, GPHN, PINK1, PTBP2, LAMB2, SMAD4, RAD9A, HRAS, UBE2D3, PRKCQ, KPTN, SF3A2, EVL, PSMD10, SLC2A1, C3, NFKBIZ, KRAS, HHIP, BSG, EXT1, KATNAL2, TLR4, KRTAP5-11, FLI1, NXN, PLAA, CEP192, NRP1, ERCC2, PI3, NPPC, KLHL7, CDCA8, PCNA, TFRC, RPL35, PSMB9, SEH1L, UCHL1, RFWD3, RPS7, CHMP4C, VANGL2, PTPRE, GLUD2, RPL34, CBS, NTRK1, SFTPC, PPIB, TXK, NMT2, WDR19

Column: 12920_2022_1306_MOESM3_ESM.xlsx-GO_gene_sets_used_in_the_GSEA-Unnamed_230
Caption: Additional file 3. GO and KEGG gene sets used in the GSEA
Genes (473): NFATC1, BAX, ACAT1, PLAUR, RAC1, CD46, ARHGEF5, CD36, RIPK2, FANCF, TRPM4, KCNK1, CD79B, ITM2C, POP5, BCR, TP53, PDGFB, GFPT2, NPR2, NECAP1, CD151, TAF7, UPK3A, ALB, SRD5A1, PIK3R1, RGS3, ATP2B4, BAK1, RPS6KB1, NSUN5, NLE1, SLC6A15, DHRS3, DACT1, TSPAN7, FZD5, SSH2, PORCN, ZNF639, VAV2, WDR19, PEF1, CCNT2, TP53INP1, HMGCL, SLC2A4, TEK, PTK2, LFNG, NDEL1, C19orf12, IQGAP1, RYR1, TGFB1, SLC6A8, ARID1A, ARSB, MCOLN3, PSMB4, CBL, TGFB3, PIGR, PROK2, TMEM38B, NTSR1, MRPL50, TYROBP, F2RL3, PEX16, CEP135, PINK1, DNAJA3, PTPRJ, SEMA4C, DNAL1, PRKACB, STS, MYOD1, WFS1, MAPK10, FBXL18, PPID, RPS3, SUMO1, UBE2Z, PAF1, SPIRE2, GPHN, NKAP, HDHD2, PARP10, HORMAD1, OTUB1, NLGN3, LYZL6, FOXP1, PHIP, CTDP1, NDUFS8, HM13, DHDDS, TG, TRPC5, CCL3, RNF26, CALR, SNRPA1, NFKB1, SCARB1, TPM3, BAD, PTP4A2, ELL3, MAP2K6, TRAK2, LOXL3, P2RY1, ACSL4, PTGFR, SH3PXD2A, PEX19, CRB1, BDNF, INSR, RPS26, ABCD4, SCN9A, SEMA4A, LGR5, NDUFA10, WWOX, CXCR4, TNFRSF1A, ATP6V0A2, SLC6A4, FAT4, ARID1B, SAMSN1, CIITA, CLDN20, HBB, BGN, ABCC9, ASB3, RTTN, SLC25A3, NIPBL, PACS2, SNCA, LIG4, HNMT, RPS6KA3, RSPRY1, WNK1, ELL, CPT2, PPP2R1A, PSMB6, RFXAP, ATR, DDX59, AZI2, TNF, POR, CWF19L1, AGPAT2, SLC39A13, SYNE2, EBP, HERC1, NUP188, MAFB, GALNS, TSEN34, COL14A1, PLA2G7, BTBD1, PIK3CA, MAPK1, ATP8B2, OR52K1, TYK2, NUP107, ARX, HEG1, ATP2A2, SLC16A5, TSPYL5, ELP3, CXCL12, UBE2E2, PTPN2, DALRD3, DARS2, ATM, WNT7A, P2RX7, CSNK2A1, TRPC4, LMNA, NUMBL, SDCCAG8, MFHAS1, MAP3K7, MTMR4, ANAPC11, PPT1, SLC23A2, BDKRB1, GDF5, TAF6, DMXL2, TRAF6, VPS13B, TGIF1, ACTN2, VPS13D, FIP1L1, PPP2R3C, TULP3, CHD7, TAP2, RAPSN, NBEAL2, LPIN2, RAD51C, MYOG, TLE3, NDP, AFF4, TMEM98, CSPP1, CFLAR, DDHD2, GTF2IRD1, TMEM67, USP15, CHST3, CDCA7, LY6H, RPS7, VPS37C, FECH, ZBTB16, UPB1, PPP2R5D, SCNN1B, UCN, TSEN54, SLC39A4, ING5, NXN, NPFF, PIGQ, FYTTD1, CAMK2B, SERPINB6, NTRK2, SORL1, MMP2, ATF3, NAGS, SHH, SP100, STAT3, SART1, NCAM1, DZIP1L, MDK, CD28, LZTFL1, CBFB, GOSR2, SRF, PSMB9, PSMC4, RPLP2, PVALB, MEF2C, RPL38, GLI3, PRKCD, DNAJC1, PDLIM1, MAPT, COG6, CASP1, BCKDHA, FADS3, OR51I1, SPAG1, POLR2A, RPGRIP1, MAPKAPK2, AP3B1, MDH2, DDX46, SMURF1, MASTL, PCM1, ATP6V1H, KIAA0753, VWF, SLC12A9, PTPRK, MSC, DDX27, LAS1L, MTFMT, NEK1, PSMD11, FIGN, NF1, ACTG2, TXNRD1, CFH, NEFL, SMARCA4, ALDH4A1, PLSCR1, CD44, FADS2, C4BPB, POLR2D, FARS2, TLR3, CREB3L2, YWHAB, EHMT1, BMP2, PRTN3, ZC3H12A, DYSF, PRKACA, RBBP4, GTPBP3, FOSL1, CD19, CCND3, TRAF7, PSMD1, GCDH, PDE4B, SLC1A4, NTRK1, LEMD3, TPM2, TAPBP, VAMP8, RUVBL1, NANS, TFAP2A, ZNF580, PTEN, KLHL7, ARHGAP21, RPL35A, LRP8, IDUA, SOX7, CLIP1, REEP6, CEP55, GSTO1, BUB1, CD74, MTX2, ATP7A, BAZ1B, STAT5B, MAPK3, KRTAP5-11, PSMC1, NUAK1, MYB, FNBP1L, MAP1LC3C, FUS, TRMU, PTPN11, JAG1, PIK3CB, WAC, ATP6V1G1, MYOM1, LEF1, PRKAR1A, BAIAP3, EZH2, CDKN2C, RDH8, THRA, SERPINF1, PPIL3, C1QA, FOXF1, NR1D1, TNFRSF1B, CAMK2N1, GMNN, PTPRF, PDPK1, SNRPD2, HNF4A, COL11A2, BAG4, CHPF, LIPT1, EXTL3, TRIM5, CLPX, YEATS2, SNRPC, PSMC2, UCHL1, NDFIP1, EMG1, VPS28, RAB11B, HDAC4, CCBE1, DKC1, BRCA2, ZW10, PGD, CD3E, TMCO1, ANTXR2, STAM, TAF1, RNASEH2A, PLP1, TREM2, MYH3, DHCR24, RBM25, CACNA1A, HOXD13, ATRN, PPM1F, FANCL, CHD8, SLC4A5, TNFSF8, RAD51, PPAT, ATAD3A, SLC22A4, MAP4K4, KLF4, FLT4, EXT1, TNFRSF14, PPARG, IL20RA, NIN, JPH2, TAF4, HLA-A, FANCE, VAMP3, BCAP31, BBS7, RPA2, TMOD1, RIN2, TWIST1, IDH3B, TOP1, YTHDC1, KIDINS220

Column: 12920_2022_1306_MOESM3_ESM.xlsx-GO_gene_sets_used_in_the_GSEA-Unnamed_231
Caption: Additional file 3. GO and KEGG gene sets used in the GSEA
Genes (488): LMBRD1, AZU1, MTHFR, HESX1, SFXN3, BMPR1A, TNFSF4, SRP54, FOXH1, WT1, ZMPSTE24, NDUFA11, CAPZA1, RLF, PTK6, EFTUD2, RET, NUP160, PINK1, MYO1B, MYOG, HNMT, UBL5, COPS2, RPL37, NDUFS1, PDE1C, SERPINB11, CLDN11, PRKACA, CUL3, PLCG2, PPBP, TUBA1A, TREX1, MPL, NDN, PCYT1A, ZBP1, ARRB2, NFKBIZ, PRCC, POU5F1, ELOVL4, CAST, BAIAP2L2, NR1H4, PSMB10, SURF1, TP53BP2, CUL4B, SLC10A2, RB1, TRMT1, SREBF1, KLF7, RPL35A, FANCL, CBLB, COL6A1, CUL4A, IL27RA, ATP7A, LATS1, NRCAM, MTMR6, LEFTY2, TBCE, MAP3K6, FKBP14, TAPBP, USH2A, ZNF462, PTGS1, SOX10, AFF4, SDHD, CCM2, KLF4, PTPRM, PPAT, ADAM9, CRTAP, CTR9, COLQ, PROKR2, SOX6, CAV3, CNOT8, TBX3, P2RY12, C3, CPT1A, TCOF1, TRPC5, PDXP, GPR35, PHOX2B, SLC4A7, MMP28, PSMC2, COL11A1, NUP133, AURKA, SLC8A1, RNF31, VPS26A, PEX16, JRK, YWHAG, PTPRC, PXN, ERCC4, TMSB4X, ASXL1, CACNG8, WDR35, NFIA, SLC39A4, PEX19, RTN4, SKIL, PIK3CD, PIK3CA, DNAH5, BCOR, ATP8A2, PIGO, SCYL1, SNRPD3, SNX4, BCORL1, SUV39H1, TRIB3, SMARCE1, OR51I2, RGS4, PIGN, CALM1, PRKCE, RAB8B, BBS1, TGFA, MRPS28, TPM3, HMGA2, KCND3, TAF7, PTP4A2, OLR1, CEP57, PGAP1, BRCA2, DNAJC13, SETD3, GHRL, GATAD2B, HTRA2, GPRASP3, BBS12, LEPROT, LIAS, RASSF5, QKI, CDKN2C, TPH1, PRLR, MARK4, CD79B, PKP1, CLOCK, MAP3K5, ATF7IP, ANKH, CCDC40, SLIT2, RPL35, BIN2, AMMECR1, CLEC7A, FARS2, PPP3CA, POLB, ALPL, NR2F2, ARL6IP6, PF4, LIN7A, FANCE, KIF7, RAC3, TGFBR2, GPR101, KLHL24, TMEM67, SEMA3B, FGF23, ASAH1, CD1D, LRPPRC, RBM28, MINK1, PSMC5, OR1D2, CD80, UCP2, TAF10, GAL3ST4, PTEN, PRKAA1, SLC8A2, TINF2, RELA, TBC1D5, TAL1, ZBTB16, LPL, RTKN, MAN2B1, POLE, MDM2, PPP2R5A, MDH2, IL21, NCK2, SHOX2, TSG101, PDE8A, KIF23, ZBTB7A, PTPN11, SSH1, DSP, EMD, EIF4G1, HIBCH, NLRP3, TPP2, AUH, SPINK2, TNIK, H6PD, MAP2K7, GBA1, USP3, UCP3, CDC42, MYO1C, COL9A1, CEP290, KCNQ1, RPS17, PPP3CB, ATP1A1, KMO, SMO, ATM, CACNA1D, PLOD1, DGUOK, POU2AF1, NHERF1, CIZ1, CASP2, BMP1, SPSB1, RERE, DOCK8, PSMD12, RIPK4, DDC, ETNK2, HECW2, HLA-DRB1, ARHGDIA, PRR7, ARHGAP23, TBX6, POGZ, PSMD10, HUWE1, GALT, TCF4, CD47, ATP2B4, PSMC3, PDGFC, FGF18, B2M, ATP6V0E1, PSMD2, OR52I1, ANXA8, MSN, TUBGCP2, POLR2G, AK2, NTNG2, VCL, SLC6A9, CCNB2, UCP1, SFRP1, IFITM1, PTAFR, CYP17A1, MEIS1, VCAM1, TLE4, GJB1, PTGIR, CD9, AURKB, SNAP29, ARHGEF7, SOD1, NIPBL, MYADM, CD177, RAD51C, PRDM8, PLEK, RAF1, SMPD3, LRRC56, ABCC6, UBE2G1, ARL3, TERT, TF, PDK2, PNPLA8, WNK1, SQSTM1, NEB, PPP2R5D, PLCE1, TRIM21, NAT10, PRKACB, POLR2B, RNF26, UMPS, TFAP2A, TLR4, PIK3R1, KLF5, NDUFA12, BCAS3, FANCG, DHTKD1, DCLRE1C, ST6GALNAC5, PHACTR2, ATAD3A, MYL2, OMG, TMEM38B, SPARC, VDAC1, NSDHL, ATP10D, MNS1, OGT, TNFRSF1B, PTPRG, EIF2S3, RPL39, PRKACG, ARL8B, IQSEC2, KCNJ10, LRFN4, TSC1, RASIP1, PNN, MCFD2, SCN9A, GALNT2, PGK1, HYOU1, CSPP1, POU4F1, CDK10, NAGA, TRIP13, TYRO3, CAMK1, ALKBH8, PLA2G4A, ACADVL, SLC6A4, DUSP11, ABCD3, FZD7, RFWD3, ATG5, NOL3, MAP4K3, UBB, KCNMA1, MAML1, TRPM7, CLIP1, RPA3, PPHLN1, KLHL25, SLC29A3, TM7SF2, SPOP, S100A6, PLP1, CNOT12, ITGB4, UXT, CTBP1, FBN1, AP2M1, HADHA, STAT3, ZIC2, AP3B1, PPP2R5E, TRIT1, RAD21, TLK2, ERBB3, OSTM1, HS6ST1, S100A8, RRAGD, NR1D1, FGFRL1, PGM3, PTK2, NGFR, USP13, COASY, CHMP5, UCN, GNAS, SLC16A4, ATF4, RANBP2, ATR, RPS2, POP1, SUMF1, MAP2K4, NID1, SLC22A5, SECTM1, SMARCB1, TP53, SERPINE2, CD81, CORO1A, GLUD2, MAPK3, DOK2, STAG2, P2RY1, RPAIN, KREMEN1, SYN2, GAL, RPS19, NRIP1, RBM4, TRPC6, CDKL3, BUB1B, ABHD8, IDH3G, ODC1, HPS4, SPAST, NT5E, NTRK3, C1QC, CHD7, EXT1, SNRPD1, RAB1B, RRM2B, FBXL4, PLXND1, IDH3B

Column: 12920_2022_1306_MOESM3_ESM.xlsx-GO_gene_sets_used_in_the_GSEA-Unnamed_232
Caption: Additional file 3. GO and KEGG gene sets used in the GSEA
Genes (471): IGSF8, THOP1, RNF34, ACY1, NOS1, PPP3R1, TYMS, MCOLN3, EP300, MYL7, FGFRL1, GTF2IRD1, TRPV1, CACNA1E, IL21R, THBS1, MTX2, CASP3, DMPK, TREX1, RPL15, MPL, ADAM9, CD40, MYD88, TRAPPC4, EPB41L1, EXT1, MLH1, GAN, MAP3K7, USP5, NTSR1, ZDHHC11, CEP57, DDX21, RPS3, PPP1CA, SATB2, SERPINH1, VPS33A, PGK1, TCF7L2, KIAA0319, ZNRF3, TARBP1, ST3GAL3, CCND1, PITPNM1, PSMD13, TRPM2, RCE1, LTBP3, PACS1, SLC16A3, WDR1, TGM2, UBE2G2, WDR33, OPRL1, PLAG1, CACNA2D3, SLC30A10, BAX, PRMT6, NDN, RASSF2, NEK1, HRAS, PCBD1, CLTCL1, AUH, RFC2, SEMA3F, PIK3CA, PKP2, PICALM, PAX1, SNRPE, RAP1A, EIF2B5, DYNLRB2, TRMT1, NLE1, CASP8, DOCK7, ARK2C, SLC6A9, XRCC4, PARG, RGS10, ERCC3, NHERF2, GPC4, OPA3, QKI, PSAP, DNAJC10, STRBP, GNRH1, NPHP1, NLGN2, DACT1, SYVN1, NCK1, PLK1, LMNB1, GNE, HYAL2, TBC1D24, NGLY1, AK3, OR51D1, BCORL1, OXA1L, VWF, SLC8A1, SPG7, ABCD4, ATP6V0E1, MOGAT2, PIK3CG, PAK1, DOCK2, PLP1, SLC2A1, TTLL4, PTK2, CCT6A, S100A14, TLR2, PHGDH, ACTA2, MADCAM1, CDC50A, ATP7B, TOE1, RARA, TIPE2, HEG1, FEZ1, SLC4A5, PTPN6, SHMT1, SH3GLB1, CALU, TRIM36, KLRC4, FAS, TMEM126A, TRIP4, ESR1, PDGFRB, CYP1B1, S100A11, BRCA2, MRPS21, CNOT3, RAB5C, TAF6, PARP9, STAT3, MAP3K3, ATP2B1, OXTR, BAP1, CD44, SOCS3, CCR2, FBN1, TSC1, ALDH18A1, RHOT1, NDUFS7, TRAF6, CHD7, LRFN3, HACE1, JMJD1C, NUP214, TAP1, EIF4G1, FADD, MAP2K1, MRPL39, MAPK7, SAR1A, TNNC2, RAB14, CD36, ACADS, PRKAA1, SYT7, MECP2, CLN8, SLC2A11, SEC23B, DDX59, CALR, SERPINB8, RIN3, GRAMD1C, PPM1A, AZGP1, SYP, CD163, PPP1R10, STARD13, CREB3L2, NR1H2, BRPF1, EBP, HYCC1, WASL, RAB8B, SNRPB, TRPC6, GNG2, TLK2, IDH3B, IFT57, CNOT8, FZD1, RREB1, SYT17, RBBP6, NIPBL, BMP6, TFR2, PSMC1, RPS29, VGF, MAP1A, COL12A1, PANK2, NFATC3, SLC8A3, RAE1, OMD, MAB21L2, SRC, SQSTM1, NFKBIZ, UBE2V2, UVRAG, FANCF, VEGFA, SLC6A11, PTPN5, INPPL1, PPFIA1, BCAS3, TNKS, CSPP1, DUSP6, PTPRO, TCF20, CRX, HERC1, SDHC, PSMC4, PGM1, UBA52, TGFA, PVR, TGFBR3, NRL, HSD17B13, NEK9, SMARCB1, OR52D1, OFD1, PEX16, LRRFIP1, COL5A1, SHH, MYH3, RPS7, VAC14, CLCN5, SMARCC1, PSMC6, OR1F1, SCN1B, POLDIP3, TUBA1A, CYP2W1, CHRM3, CYP17A1, LSS, GIMAP5, NR1D1, OR51E2, PARS2, PITPNM2, RTN4, BUB1B, LIPT1, PSMC3, CRYBA4, TGFB1, FANCL, REV3L, DDR1, CRBN, BGLAP, CRLF1, TRIM5, SMPD3, STK11, CD2, BTBD10, LTA4H, PTN, MTMR4, MANBA, CTBP1, TBC1D19, CDKL3, NOL3, MYOT, PDK4, CCL21, PRKACA, RPL41, NEBL, MYO10, CASQ1, ROCK1, POU6F1, CACNG6, TNFSF14, PSEN1, TUBG1, SDHD, JUP, WDR74, VDAC1, WAC, PAX2, MYO1A, LRBA, ALDH6A1, SIRT6, THBD, RUFY1, CCNB1, SOD1, AUP1, FEZ2, PELI1, SNRK, CASP8AP2, SLC33A1, CD86, NHERF1, SERPING1, SPINT1, PTPRH, CANX, FAM50A, SNRPD2, PRKACG, ST3GAL4, NRP1, CASK, CCAR1, MRPL3, PTGDS, ACTL6B, CFLAR, CLDN16, HYLS1, P2RY2, TRIM37, RUNX1, RPL37A, DMD, TCF4, ACTN2, PIGO, DNAJC6, PKIA, FANCE, POU4F1, NR2F2, TSEN2, ANXA8L1, AP3D1, TMF1, CENPE, TNPO3, P2RY12, CPAP, SLPI, RPS17, PSMD3, VRK2, HAP1, KIF11, CCDC28B, C3, ATF3, TCOF1, SCO2, VCAM1, TBX3, RERE, KCNMB1, PLEK, MAPKAPK2, RSPRY1, PEX1, TAF9, CAPZA2, USP44, RSU1, PEX12, DDX23, ARL6IP6, SPAG4, PPCS, NDE1, NUP188, ZFP36L1, CD53, CHRNA7, ANKFY1, DNMT3A, RORA, PDE4B, MDH2, PODXL, TNF, RBL1, LZTR1, FOXP1, IQGAP1, MAPK8IP1, FANCA, NDRG4, RBM10, FUS, DCLRE1C, DUSP26, FLI1, PINK1, GSTO1, PRKCA, RAB1B, TPR, TPM4, PAK2, PPP3CA, TMSB10, PDE6A, EEF1A2, RND2, IKBKG, HCN1, NPC1, C1R, PDE2A, KIF3B, SPTBN5, USP28, NUDT9, ALS2, ADIPOQ, AMIGO1, S100A9

Column: 12920_2022_1306_MOESM3_ESM.xlsx-GO_gene_sets_used_in_the_GSEA-Unnamed_233
Caption: Additional file 3. GO and KEGG gene sets used in the GSEA
Genes (484): UBE3A, NLE1, CAMK2D, CNOT12, PRKCA, PHKA1, PXN, CHMP2B, SCARB1, STX17, SMARCA2, RBM4B, RPS6KA3, PRKAB1, PAK2, TRIP11, RHBDF2, WNT1, RIMS2, CRADD, MMP28, TTLL4, CRBN, FZD9, THBS1, PCGF6, SH3PXD2B, MIB1, DHDDS, GDAP2, FUS, ARHGAP24, DACT1, TESC, TNFSF13, SPATA7, KCNN1, BRIP1, AAAS, TP53, IL2RA, PPAT, PGAP1, ROCK2, ATM, MYOCD, LAPTM4B, RFC2, HIRA, RPS3A, CASP4, CA2, NADK, TPM3, GTF3C5, TBX3, KRAS, RRAS2, TGDS, SFTPD, PTPRC, TAF10, USP36, PSMC4, SCD5, CAPN3, ATF4, ZNF462, SLC35B3, CD38, RBL2, HAT1, PDGFB, CAV1, PSMD11, TAP1, BID, PDCD5, GAN, ARHGEF2, AVP, ITGA10, PFN1, COL9A3, NRP1, NPR2, VAMP3, CD33, RRM2B, ATP8B1, TAF6, WFDC8, CASP3, LMNA, USP8, TRIM63, DDX6, LBR, HSP90B1, STUB1, YWHAB, PEX13, PSMC5, KIF7, RPL27, ATP2B1, NUAK1, XBP1, PYCR1, PINK1, RNF31, MMP14, MYOZ1, S100A10, TGFBR1, TRIM11, FGFR3, RELA, ALS2, TBC1D2, PLSCR1, POF1B, GDF5, POMP, MYO1E, PTEN, TRRAP, SEMA4A, CPT2, PRF1, TP53BP1, CEBPE, BAD, USP3, PNPT1, SNRPF, PAK3, KALRN, CHFR, PPM1A, IFT52, FANCB, FOXH1, SERPINH1, KRT17, MFGE8, SPINK2, PSMC2, CCND1, PKIB, CUTA, CIAO1, WNK1, UBE2Q1, GNAQ, WNT2, OPA1, TRPM2, BCR, RETNLB, GRAMD1A, PLAC8, TLR1, ENPP1, HDAC4, ELOVL3, PRKAG1, PDE3A, PCK2, RBM3, SARS2, XRN1, FANCF, PELO, MYO1C, TULP3, SON, ECHDC2, SLC24A3, P2RY6, IFT20, CD74, BSCL2, PAX8, SEC24C, DKC1, TMCO1, WAS, NCK1, PPP3CB, ANTXR2, PRKCE, TGFB3, PRPH, CD36, ALDH1A2, SH2B1, ACVR2A, NFE2L2, RNF135, SLC9A1, TYROBP, FLI1, ABCG1, MTR, OR52H1, CCBE1, TRPV1, ADSL, MAP2K2, SNCA, P2RX1, PARK7, SMARCC2, NGLY1, RLBP1, STAR, SLC23A2, PAFAH1B2, LAMA2, TNRC6C, SOCS6, VAPA, PTPRJ, SHMT2, DHODH, DHH, PPARA, MTX2, RAPSN, SOX18, CORO1B, PIGZ, GATA1, SLC26A2, SCT, PRDM14, HADHB, TUBB2A, MEF2A, RPL38, PIGN, SEC61A2, FH, ODF2L, RPL36A, MFN1, SIM1, MDH2, VCP, CD28, TARBP2, UBR1, MAPKAPK5, ATRX, EP300, BRCA2, CUL4B, IFNGR1, CHD4, SLAMF1, BCL10, PTPN1, TPP2, ACE2, TFRC, FBXO11, PRKACA, FEZ1, ATP10A, SLC8A2, TMEM67, DYNLRB1, IL2RB, TRPV2, TRH, PSMD4, SNRPD3, SEC24D, TRAF6, SPP1, WNT7A, GNE, CHD7, TNNI2, PSEN2, RAP1B, CYP26B1, RAB27A, KSR1, RTN4R, DCPS, NEUROD2, F2RL3, PPM1D, TOP2A, PIK3C2A, NRAS, WDR4, ATG5, ADNP, HCCS, MAF, RAB8B, POLR1C, ALPL, STXBP1, SEMA6D, RPS6KB1, SLC39A9, BCORL1, NF1, ARNT, ACADS, NT5E, TOX, TSPAN6, SAR1B, ALG13, RIPK2, LACRT, HLA-B, RPS20, RGS12, VIL1, TGFB1, STK3, SLC33A1, BBS7, AGGF1, MAPK1, NOLC1, RPGRIP1, DNAH5, TIMP1, MUC5B, OXTR, CDKN1B, IER3IP1, RIN3, USP27X, SYP, CDKN2C, SLC16A7, CNOT3, CD247, NLGN3, PTPRM, CP, S100A12, MAPK8, SLC7A1, NUMA1, RET, PRKAA1, AP4B1, ST3GAL1, SLC8A3, BAZ1B, MID2, KEAP1, ASXL2, CD79B, NDUFS7, RPL35A, SFMBT1, PEX5, MAP2K1, UNC13D, MBTD1, ZC3H12A, SLC22A4, COL1A1, TBCE, RND2, HUWE1, CD3E, NUP54, MAP1B, CYCS, SRF, UBE2H, NEDD4, SMAD4, OR1D2, ITPKC, FIP1L1, ATP6V1H, RAI1, PAF1, WEE1, BCCIP, CEACAM1, ERCC3, FBXL12, HEXB, MYO1G, APTX, RPL31, ATP6V1E2, SCRT2, TMEM100, UGCG, CD58, RXRB, PIGA, DHX32, SCEL, PGM1, OR52A5, PIK3R1, DBNDD1, COG6, STRBP, DOCK6, COG3, TERT, PDE4D, TAOK2, FBXW7, WFS1, EXT2, MKKS, CHST3, PTGER3, DGUOK, REV3L, SERPINB9, FBXO7, UBE2B, QKI, PRKACB, THOC3, MRPS21, BCL2, PDGFRA, PTCH2, PRKCD, LZTR1, PBX1, FOXP1, SRC, ARX, TFAP2A, STS, NHERF1, AXIN1, SCO2, CDC42, RECK, MEN1, GUCA1C, PEX16, MGST1, RIF1, CD40LG, TNFRSF1A, IL23A, MRPL3, COX15, PRRT2, SEMA6A, UCN, PSMD1, TOE1, PMS1, PPARG, NIPBL, B2M, BBS1, MMP1, HS6ST1, SDHC, STEAP3, TRPV4, PICALM, COASY, CDT1, FLT4, SUCLA2, OR2C1, HYLS1, TASP1, BMP1

Column: 12920_2022_1306_MOESM3_ESM.xlsx-GO_gene_sets_used_in_the_GSEA-Unnamed_234
Caption: Additional file 3. GO and KEGG gene sets used in the GSEA
Genes (479): ARPC5L, PRKAA1, MRPS21, OPRD1, TSPAN7, RPS4X, CD19, ZDHHC7, IFT52, SDCBP, P2RX1, TBC1D10A, OR52N5, TP53BP1, BBS2, PRPS1, CNTNAP2, COX5A, STAT5A, CACNA2D2, BAX, BIK, DDC, KIF23, AKAP12, SLC9A1, PDE4B, FOSL1, STAT3, FANCF, RAB5A, PDE3B, BRSK1, SMAD4, CRX, ZRANB1, TBX3, SCARB1, PSMB4, CBX4, POP1, YIPF5, VPS33B, MAPKAPK5, GMPPB, NRGN, TNFSF4, ATP6V1E2, ASPM, SCTR, FANCL, APH1B, PUS7, ABCD4, HS6ST1, PIGN, MAD1L1, MID1IP1, NDST1, ZAP70, SEC24D, ELOVL6, SLC30A1, PRKAB2, NTSR1, STXBP2, PIP5K1A, DGUOK, TMPRSS4, MAPT, NRL, CCBE1, CEP72, TNKS2, VHL, TAF11, GNB4, CCNL1, XRCC5, SPAG9, MYCN, PDPK1, CEP57, SCYL1, PAF1, GPR137B, NOG, RPL27, ELOVL7, ITPKC, TPRKB, PRF1, GATA2, TSFM, PARD3, BAIAP2L2, RAB11B, JAG1, PTK7, MSH2, LZTS2, WNT1, GALNT2, MYOCD, FH, TAP2, KCNK9, PPP2R5D, TAF12, KCNQ1, MADD, HERC2, DACT1, NIPBL, SNX27, TWIST1, SLC39A4, UMOD, WDR46, TRADD, RDH11, SERPINF1, PLEKHA1, ACVR1, EPAS1, POLG, PSMD12, EPB41L1, NEDD4L, CAPZB, TJP2, WNT2B, LACRT, BCOR, HAP1, OR51M1, PORCN, CLEC7A, SKI, GLI3, RFWD3, BST2, ALMS1, EXT1, SLC25A4, PIK3C2A, IL27RA, PTPRJ, GMNN, BCL10, UBE2W, PAK3, RREB1, RPL31, WDR35, PREX1, B3GNT5, EXT2, PIGY, GNPTAB, BCL3, ARX, PTAFR, CRLF3, GALK1, COX8A, MRPL16, AKR1C3, PEX14, MED25, PRKACA, PTGS2, CDKN1C, SLC23A1, ST7, ASXL1, ITGB1BP1, ALDH6A1, PLA2G2A, NF1, PSME1, SNTA1, C3, SASS6, PRKAG1, SMARCC2, MFAP4, PPP5C, RAB1B, GOLPH3L, PSMD5, BCKDHA, MAP7, OTX2, NDEL1, NDUFA10, RHBDD1, ARHGEF1, PLS1, LGR5, THRA, PPHLN1, DHX16, PPP3CC, GTF2E2, LYST, ADIPOQ, ABCG1, B2M, TBL1X, MRPL39, EXOSC9, SOCS3, MAPK3, BMP5, SDHD, SPHK2, MAPK9, BCL2, HERC1, TRPV1, DLAT, LAPTM5, NHERF1, SRPK1, SATB2, ZNF703, TERT, PIAS2, SEC23B, RPL39, ABCC9, CDH23, RPS6KA3, SPARCL1, TNNI3, SNX17, SLC9A3, MYH9, MAP2K3, DKK1, FANCD2, OPCML, PFN1, NR1D1, SNRPE, PDE9A, TMEM38B, CIZ1, CHMP6, ADAR, POU4F1, SORT1, C1S, FXR2, MMP2, NELL1, KIF14, ARL3, CUBN, PICALM, VPS33A, RAC1, TNFSF14, RARB, PIGM, LMBRD1, CAV2, YWHAE, BYSL, VPS13D, CUL4B, FOXP3, DENND1A, SLC6A4, NEU1, PPP1CB, VPS28, CHRNA9, NUP188, TUBG1, MYO7A, NUDT15, IER3IP1, PYGM, FANCA, GYS1, LBR, STK32B, HGS, OXCT1, SSH2, RRM2B, TGFBR1, SMARCD1, DZIP1L, RAPSN, TNFSF9, TNKS, POR, HESX1, GNAT1, NUMA1, TGFB1, P2RX4, ZNF304, SNRPG, MOGAT2, ZW10, DHDDS, TLR3, CSNK2B, ATP6V0D1, CA4, PHIP, IFNG, POGZ, PTCH2, PRKAR1A, PIK3R2, LEMD3, PEX16, CEP290, PRKCE, TLR2, TM7SF3, CD63, CLCN4, PINK1, MID2, PIK3CA, CHST11, CASK, WNK3, UBE2I, TOP2B, POLD1, JAM2, TRIM68, N4BP1, PKIA, FOXH1, C9orf72, PTPN1, PTPN2, ANK1, TEKT1, BCL11B, TRIM8, VDAC1, PSMC5, PNKD, WFS1, BAZ1B, DDIT4, NOS3, EBP, SAA1, RBM4, DPF2, PLXND1, PHOX2B, TUFT1, IMPG2, SERPINE1, RFC2, SRF, ITLN1, CD4, YWHAZ, CPNE6, CDC25A, CACNA1A, RHOA, PLSCR1, SENP2, USP9X, MFN2, DHX29, MAOA, RGS16, NUP88, GTF2IRD1, SEMA6D, BMP7, SBF1, PSMC3, DUOX1, WAS, ARG1, CHRM3, SUMO1, TBC1D5, PPIA, SORL1, GNAS, SLC33A1, OR9G9, NRAS, SAMSN1, PINX1, RELA, STAMBP, PENK, ZBTB16, EVL, PNPT1, AP3B2, PSMD2, RPLP0, PSMF1, ARID1B, FIS1, STIM2, PRKCI, AFF4, LRBA, SYK, BIRC3, SFRP2, SNRPN, CD40, CYP4F3, NFKB1, VPS37C, CARD11, KCNN4, CD59, XBP1, PTPRK, PSMC6, PDGFRB, SREBF1, FOXP1, TESC, MYO5A, PTPN11, SCNN1B, MYLK2, NRIP2, ERCC2, IMPACT, NEK1, ENPP1, SMARCA4, NFKBIL1, ASAH1, TFAP4, CRBN, MDH2, SLC8A1, DCP1A, PRKACB, BLTP1, EP300, GPRC5D, ACADSB, NEFH, YWHAG, EXTL3, AMDHD2, TMEM63B, LMNB2, EMD, PAFAH1B3, SLC13A5, PPARD, SALL2, PALM, OSBPL2, SEMA4A, TSC1, KRT9, NDUFA9, PHKA2, TIMP2, CDK5R1, NDE1, SLC11A1

Column: 12920_2022_1306_MOESM3_ESM.xlsx-GO_gene_sets_used_in_the_GSEA-Unnamed_235
Caption: Additional file 3. GO and KEGG gene sets used in the GSEA
Genes (475): PSMC4, P2RY1, UMPS, TP53BP2, ACADVL, SNTB1, OXSR1, GTF2E2, PHF6, CXCL12, JMJD4, CEACAM1, RPS7, PPME1, BGLAP, BBS4, PEX26, PTN, YWHAH, IKBKE, MAPK13, SMPD3, COLQ, ARHGEF2, HSD17B8, PHKB, DPAGT1, LTC4S, OR51Q1, POP1, TUFM, POLR1D, SLC25A19, PFN2, SHH, BMP6, COL12A1, OASL, SMO, RHEB, MAPKAP1, FRG1, RGR, DNAJB13, CIZ1, CDC25A, UROS, SDHA, CCL2, TRIM46, PRDX2, STAT5A, CDH2, SERPINA7, IER3IP1, TINF2, MAP3K7, FADD, SIM1, RHBDF2, HMGA2, WNT2, KLF10, STAC3, SOCS1, BLM, MYO9A, TRIB3, RTEL1, TTN, SATB2, PSMD10, ATP6AP2, SGPP1, SDHD, MTX2, ACTL6B, ZP3, DDX59, RRM2B, PLP1, POU3F4, ZBTB7B, NONO, NUCB1, AMIGO1, TGFBR2, ERBB3, USP9X, MYCN, USP14, PIK3CD, TTBK2, G6PC3, PALM, NF1, NEU1, NUP133, NAGA, BTRC, POU4F1, SIRT7, PSME2, TRPV2, NOX3, TNFSF13, CHRNA3, STAR, PPARG, PTGES2, LONP2, SLC39A4, RPL41, SPOP, MRPL20, RIPK1, P2RX4, BMP7, SCPEP1, GALNT9, OR52N2, AP4E1, TGFB1, MKKS, AP1S2, TMEM108, NEUROD2, RABEP1, PIK3CB, RGS4, TWIST1, IDS, C2, CAMK2N1, EIF2AK2, SLC8A3, AXIN1, PTK2, OSBPL2, CNTNAP1, MYD88, PTPRR, SLC30A2, ECM1, CRISPLD2, SYNJ1, CDK5RAP2, ELMOD1, SPRY2, THSD4, CRTAP, SLC44A4, RRAS2, VCP, TMF1, GHRL, NDFIP1, CUL3, HELB, CDC7, ATG5, MAP2K2, PPP5C, B3GALT6, LRRK1, PGM2, STYK1, CD58, FXR2, RAB13, SMAD4, ZMPSTE24, YWHAG, RLBP1, NHERF2, MDM2, ALDH6A1, PCBP2, SRPK1, PRKACG, PMAIP1, TAPBP, IDH3B, MID2, CBFB, RPLP1, KIAA0753, ERCC5, CNOT1, MRPS34, MCTP2, DOCK6, PLAA, PKLR, WDR33, PFKFB2, PEX6, GPR137, P2RX3, TNFRSF14, MAP2K5, SYK, REST, RAC1, CD63, BRCA2, SNPH, GNS, SLC37A3, NIPA2, MEFV, CDH1, MYH7, PRICKLE1, GLI3, PLCE1, GNPAT, SGCG, KCND3, SYTL4, NSUN2, IMPDH1, CLPX, CEP72, CAV1, CTTNBP2NL, CDC14B, NFKBIA, F13A1, DERA, NDEL1, CEP290, PRKAR1A, SYVN1, BMF, MAP3K6, COG8, STC1, FANCF, TNNT3, CD5, BLK, RTTN, MMP11, SNRPF, NCF4, FBXO7, PPP1CB, CHMP7, PVALB, MYO9B, SECISBP2, PTPRM, KIF1B, FLI1, RAC2, ERCC6, LMAN1, CD44, PF4, HYCC1, SEMA5A, TLR4, CLOCK, RORA, KATNAL1, CCR2, EXT1, POLA1, SYT17, TBX20, TOR1A, RPS29, POGZ, NGFR, ZDHHC2, PLA2G4A, EXOSC10, ZAP70, TREM2, TNNT2, FANCG, RRAGC, CLDN1, RPS6KA3, PIP5K1A, PRPF3, CCRL2, HOXD13, AVP, GALK1, SCYL2, POLR3A, ANKRD11, STIL, CPAP, GRIPAP1, CCDC8, FAT4, FZD1, RPL26, CACNA1A, PTPN11, PDGFB, MLH1, ATP8A2, PPP3R1, RAP2C, RP1L1, TRPM4, GPRASP3, LRRN3, SMARCD2, EVC2, BMP2, ATG16L1, DDR1, LACRT, NCK2, PORCN, PEX3, DCTN4, CRLF1, GNG2, BUB3, PTEN, CD40LG, LINS1, BOK, RAE1, CACNA1B, ENPP2, NEFL, HLA-B, RASA2, GPHRA, MAPK1, NFKB1, SLC38A5, MTRF1L, MTMR14, KCNQ1, HLA-DPB1, RHOA, CDC25B, RNF113A, ACTG1, CAMK2B, CACNB3, IFT80, PSMF1, WARS2, RAB3B, TAF1, ACADSB, ITCH, F11R, SOX4, TRIP12, GTF2IRD1, ALAS2, RNF31, MKNK1, MIF, DDX28, USP13, RAP1A, SCO2, DHX37, DNMT3B, PTPN6, DIP2B, CLCNKB, NEUROD6, VDAC3, CCND1, PEX11B, BAZ1B, RET, TAF12, NDRG1, NRIP3, WASL, STAT3, RBM39, CFL2, CDYL, PARN, BMX, ZFP91, RUFY1, RIN2, RPS5, PRKDC, PSMD1, FBXW7, PPP2R3C, PPP2R5D, MYLK, EP300, CUL1, AHI1, VPS13A, CTBP1, CD34, CHD7, VRK1, EIF2B4, RERE, CHRM3, KIF14, SERPING1, NAPB, SERPINA1, TNF, WNT1, TRPV6, ATP10A, SMARCA4, SH2B1, UBE2L3, PRKAR1B, UBE3B, STX19, ATP6V1F, FGA, MMP14, RAC3, RIC8A, GUSB, SYAP1, GALNS, CPNE6, OPRM1, CSNK2A1, RREB1, PIAS1, COL5A1, VPS4B, NSF, MMP2, LPGAT1, WNK2, NUP98, PSMD13, BANF1, BRAF, TRAPPC6A, MRPL50, SEMA4C, GPC1, MYOCD, PIK3CA, PHF21A, TPR, RELN, PRKACA, PSMD7, VKORC1, SLC25A23, POMT1, INSIG2, FBXL4, XPR1, LRBA, RAB9A, LMOD3, LMBR1, FOXE3, SKAP1, DMPK, PYGO2, CNNM4, PSMD3, TOMM20

Column: 12920_2022_1306_MOESM3_ESM.xlsx-GO_gene_sets_used_in_the_GSEA-Unnamed_236
Caption: Additional file 3. GO and KEGG gene sets used in the GSEA
Genes (473): MAP2K6, DDX6, SLC13A5, NFYB, OR52E6, RPLP2, BNIP1, SNAP29, SRPK2, SH2D1A, PPP1R9A, FBXO38, PGAP1, CLDN11, FBXW7, CCL2, PTTG1, PSEN1, COL6A2, CD33, PFKL, DAP3, TGFB3, OR51I1, ABCC9, CTBP1, SNRPG, GNA11, DZIP1L, WDR4, FANCA, TBC1D22B, LTV1, SFRP1, VAMP8, USP8, CASP5, UROS, ALG13, CDKL5, MBTPS2, CDK5, HCN1, CHFR, PTEN, FAT4, FADD, PIGS, NDUFB11, BAK1, HGS, MYO5C, COLQ, CCL3, SLC17A7, TNFAIP3, HYLS1, FGFRL1, ACTL6A, RNF43, SOX12, RPL27, SPINK2, PRDX6, C1QA, CBFA2T2, ACSS2, CYBA, ITGA6, SCN10A, CD79A, ZFYVE26, PLAG1, CACNA1D, RPS3, MAP2K2, MBTD1, ATF4, PAWR, PTPN22, EP300, GDF15, IMPDH2, FXYD2, BMPR1A, MGAT2, SLC45A2, ACTN1, TRAIP, AURKB, PTPRN, FATE1, YWHAH, PARN, NF2, VAC14, DOCK6, ATP6AP2, UPF3B, FOXP3, PTPN6, RNASEL, PRKCA, SERPINF1, ISLR2, PDPR, SMARCD3, PRKAR1B, COL6A1, TNF, CLDN1, HOMER2, MBD5, PRPF31, PRNP, RPN2, NEUROD2, PAK1, YWHAZ, NICN1, CSPP1, RBP1, WT1, NKX3-1, VIP, MAD2L1BP, TMSB4X, PPP5C, BMP2, HMGCS2, MOCS2, RAB5A, BAP1, PARL, CDC14A, NEU1, PRKRIP1, SLC35A2, HOXD13, SLC22A17, IL21, MYADM, PCM1, PSME1, TXNRD1, STAT5B, ABCD3, TLR2, TMEM127, VASP, GNL3L, SAMD9L, POLR2D, BTK, FANCL, EMD, PICK1, SLC22A6, ERCC8, KCNQ2, SHARPIN, HSD17B12, MAPKAP1, PPP1R11, RPS26, RND2, SYT15, ODF2, RAD51C, SOD1, GLI3, PHKG1, WNT3, SPARCL1, PSMD8, PRKAG1, RAPSN, LRP8, P2RX4, SLC39A8, ATN1, BMP2K, CD47, LIAS, DYSF, PLOD2, TXN, SMARCE1, GRWD1, MTAP, PLEKHF1, PNPLA4, TSEN54, RAB11FIP1, PIK3CD, PRKACA, KLHL22, PPP2R5D, IFITM5, SPAST, CPT2, ZBP1, NUBPL, CARD11, NCAPG2, SEMA3F, SDHC, TRPV2, LRSAM1, NRAS, ME1, CAV3, RB1CC1, BDKRB1, SAXO6, BGN, KEAP1, OGT, CACNA1H, CNOT6, SELP, EBP, TXK, VPS54, DVL3, BUB1B, SLC7A1, BAX, RTTN, NPY1R, SLC30A10, TP53, RAC2, KL, CASP1, DDX54, CD36, SMAD4, ANTXR2, P2RX1, IDS, CITED2, CD68, TGFBR3, HK1, NLGN4X, NXN, SMO, ITSN1, GPR55, SLC18A2, PLXNA3, RAB22A, MBP, EXOSC9, ARHGAP22, SPATA7, TXN2, BMPR2, SLC24A1, FLI1, SCYL1, CACNA1B, MAPK3, RAP1B, PENK, MAF, PSMB9, SLC18A1, NEO1, PEA15, ERCC2, NAV3, PPP2CA, TRPV1, PRELP, VAPA, TTK, SHOC2, ALDH5A1, CAV1, TERT, PIK3CA, TPRKB, TG, CRB2, PSMD2, HMMR, TPI1, FBN1, IKBKG, TRIP6, LMX1B, TIMELESS, CEACAM1, SH2B1, MAPK1, BAG4, SLC30A3, ZDHHC2, MRPS21, PSMA1, F8A1, UFM1, PITX1, RPL36A, PTPN11, STAMBP, GHRL, TNNT3, PDGFB, IFNGR1, ADIPOR2, CHCHD6, PPP3CA, KIF5A, MYOT, CD74, TSC1, TGFBRAP1, EPB41L4B, UQCRC2, TAF12, PIK3C2A, PPP2R5A, PUS7, HAVCR2, PDE4A, GPR101, ASCC2, ANK1, FECH, WDR35, SON, FGF19, TNFRSF10B, PLA2G2A, CNBP, ACE2, REEP6, ATP8B1, SDHB, RIPK2, SSTR2, WIPI1, SEMA4C, PPP2R2D, PRKACB, HDAC4, POLR1D, CKAP5, GRK1, TRADD, AFF4, HIRA, NTF3, COG6, CORO7, ARID2, PFN1, CDC25C, XRCC2, FAS, BBS4, GTF2E2, COQ2, NEFM, HRAS, MMP19, MMP14, CAPZA1, PSMD4, NPC1, PDE6A, SIRT6, TAF13, RSPO3, SDCCAG8, MYO1B, NTNG2, FARS2, DDHD1, PPCS, COX4I1, IL25, AP4M1, SEMA3B, CEP63, POLR2A, CEP57, PIGZ, FH, P2RY2, SATB2, PSMC5, SLC25A19, RPS7, LAMA2, F11R, PPARD, MME, TRIT1, CD6, TGFBR1, MDH2, ANKRD27, DHX38, CDK5RAP2, TFAP2A, DYRK1A, PTRH2, SMAP1, TPM2, CAPG, FANCF, ARHGAP18, MEN1, CCDC28B, PRDM15, BARD1, NEFL, PFDN2, USP47, PSMC6, SMOC1, CACNA1A, CASK, TBL1X, AVPR1A, SERPINE1, DENND4C, SPN, VGLL4, UBE2N, AVP, CDAN1, LEP, SLC25A4, BMP3, PF4V1, PRCP, HUWE1, BNIP3, SERPINI1, IMP4, RBCK1, PLEK, LITAF, ENOSF1, SEMA5A, PTAFR, PRKRA, ZFP36, HMOX1, TCIRG1, BCL2, JMJD1C, RFC2, WDR19, CSNK2B, KLHL7, RAC1, MYOZ1, ADAM17, MFAP5, ROM1, C3, PRKAR2A, MAFK, PRKCSH, FZD9, DHDDS, TREM2
